Gene lists read by software from the paper's tables and supplementary files (Rummagene). Names were converted to human gene symbols, whatever the organism studied; row order is not kept.

Genes (6): CYP1A2, CYP2B6, CYP2C19, CYP2C9, CYP2D6, CYP3A4
Column: pgae070_supplementary_data.docx-0-Target

Paper: PMC10879850
